Paper: PMC11401975
Gene lists read by software from the paper's tables and supplementary files (Rummagene). Names were converted to human gene symbols, whatever the organism studied; row order is not kept.

Column: MCO2-5-e718.nxml-TABLE_1-Gene_name
Genes (14): ITGA1, ITGA10, ITGA2B, ITGA4, ITGA6, ITGA8, ITGAD, ITGAL, ITGAV, ITGB1, ITGB3, ITGB5, ITGB7, ITGBL1

Column: MCO2-5-e718.nxml-TABLE_1-Gene_name_1
Genes (13): ITGA11, ITGA2, ITGA3, ITGA5, ITGA7, ITGA9, ITGAE, ITGAM, ITGAX, ITGB2, ITGB4, ITGB6, ITGB8
